Paper: PMC10827276
Source: Rummagene, which extracts columns of genes from supplementary tables. Genes are given as human symbols even where the study used another organism, and not in the table's order.

Column: media-1.xlsx-Supplemental_Table_5-Supplemental_Table_5_Antibodies_used_in_flow_cytometry_assays
Genes (7): CCR4, CCR6, CCR7, CD4, CD8A, CXCR3, NCAM1
